Paper: PMC5623817
Gene lists read by software from the paper's tables and supplementary files (Rummagene). Names were converted to human gene symbols, whatever the organism studied; row order is not kept.

Column: MOL2-11-1413-s002.xlsx-Tabelle1-Genename
Caption: analysis of germline and somatic mutations in the gene panel could be performed (Table **S2**)  Table S2. Analysis of matched germline and somatic mutations in selected oncogenic cancer syndrome genes (cases with sufficiently good quality sequencing data)  Click here for additional data file
Genes (13): ATM, AURKA, BRCA1, DPYD, EGFR, ERBB2, FGFR4, MLH1, MSH2, MSH6, PALB2, PMS2, PRSS1

Column: MOL2-11-1413-s001.docx-0-Gene_hit_by_variants_that_are_pathogenic_HGMD_entries
Caption: for the SeqCap EZ (NimbleGen, Waldkraiburg, Germany) custom 620 gene panel under study (Table **S1**)  Table S1. List of included genes  Click here for additional data file
Genes (18): AKT1, APC, ATM, AURKA, BRAF, BRCA1, CDA, CDKN2A, DPYD, ERBB2, KRAS, MAP3K1, MLH1, PALB2, PMS1, PMS2, PRSS1, STK11

Column: MOL2-11-1413-s003.xlsx-Sheet1-Included_genes_and_exonic_regions
Caption: with evidence for increased systemic toxicity for a series of drugs were detected (Table **S3**)  Table S3. Germ line variants  Click here for additional data file
Genes (463): ABL1, ABL2, ABLIM2, ACTL6A, ACTL6B, ACVR1B, ACVR2A, ADGRA2, ADGRD1, AFF2, AKT1, AKT2, AKT3, ALB, ALK, AMER1, ANKRD24, APC, AR, ARAF, ARFRP1, ARID1A, ARID1B, ARID2, ASXL1, ATM, ATR, ATRX, AURKA, AURKB, AXIN1, AXL, B2M, BABAM2, BAP1, BARD1, BAZ2B, BBC3, BCL11A, BCL11B, BCL2, BCL2L1, BCL2L2, BCL6, BCL7A, BCL7B, BCL7C, BCOR, BCORL1, BICRA, BLM, BMPR1A, BPTF, BRAF, BRCA1, BRCA2, BRD8, BRD9, BRINP3, BRIP1, BTK, BUB1B, CACNA1E, CARD11, CASP8, CBFB, CBL, CBX7, CCN6, CCND1, CCND2, CCND3, CCNE1, CD79A, CD79B, CDC27, CDC73, CDH1, CDH10, CDK12, CDK4, CDK6, CDK8, CDKN1A, CDKN1B, CDKN2A, CDKN2B, CDKN2C, CEBPA, CHEK1, CHEK2, CIC, COL12A1, COL6A3, COL7A1, CREBBP, CRKL, CRLF2, CSF1R, CSMD3, CTCF, CTNNA1, CTNNA2, CTNNB1, CYLD, DAXX, DDR2, DICER1, DIS3, DMC1, DNAH11, DNAH2, DNAH3, DNAH5, DNAH9, DNMT1, DNMT3A, DNMT3B, DOT1L, DPF1, DPF2, DPF3, EDNRB, EGFLAM, EGFR, EME1, EME2, EMSY, EP300, EPHA3, EPHA5, EPHB1, EPHB6, ERBB2, ERBB3, ERBB4, ERCC2, ERCC3, ERCC4, ERCC5, ERG, ERRFI1, ESR1, ETV6, EXT1, EXT2, EZH2, FANCA, FANCC, FANCD2, FANCE, FANCF, FANCG, FANCI, FANCL, FANCM, FAT3, FBXW7, FGF10, FGF14, FGF19, FGF23, FGF3, FGF4, FGF6, FGFR1, FGFR2, FGFR3, FGFR4, FH, FHIT, FKBP9, FLCN, FLT1, FLT3, FLT4, FOXA1, FOXL2, FRG1, FSTL5, FUBP1, FZD3, GABRA6, GATA1, GATA2, GATA3, GEN1, GID4, GNA11, GNA13, GNAQ, GNAS, GPC3, GPC6, GRIN2A, GSK3B, GUCY1A2, GXYLT1, H2AX, H3-3A, HGF, HNF1A, HNRNPK, HOXB13, HRAS, HSP90AA1, HUS1, IDH1, IDH2, IGF1R, IGSF10, IKZF1, IL7R, INHBA, IRF4, IRS2, ITGA2, JAK1, JAK2, JAK3, JUN, KAT6A, KDM5A, KDM5C, KDM6A, KDR, KEAP1, KIF5A, KIT, KLF4, KLHL6, KMT2A, KMT2C, KMT2D, KMT2E, KRAS, LAMA2, LAMA4, LAMC1, LIG1, LRP1B, MAP2K1, MAP2K2, MAP2K4, MAP3K1, MAP3K13, MAP3K21, MAP7, MCL1, MDC1, MDM2, MDM4, MED12, MEN1, MET, MIER3, MITF, MLH1, MLH3, MPL, MRE11, MSH2, MSH3, MSH6, MTOR, MTUS2, MUS81, MUTYH, MYC, MYCL, MYCN, MYD88, MYH11, MYH2, MYH3, MYH4, MYO15A, MYO1B, MYO3A, MYO5A, MYO5B, NABP1, NABP2, NBN, NCOR1, NF1, NF2, NFE2L2, NFKBIA, NIPA2, NKX2-1, NLRP2, NOTCH1, NOTCH2, NOTCH3, NOTCH4, NPM1, NRAS, NSD1, NTRK1, NTRK2, NTRK3, NUP93, OR10H3, OR1S2, OR2T35, OTOP1, PAK3, PALB2, PALLD, PAX5, PBRM1, PCDH15, PCDH18, PCNA, PDGFRA, PDGFRB, PDK1, PDPK1, PHF10, PHF6, PHOX2B, PIK3CA, PIK3CG, PIK3R1, PIK3R2, PMAIP1, PMS1, PMS2, POLD1, POLD2, POLD3, POLD4, POLE, PPP1R3A, PPP2R1A, PRDM1, PRKAR1A, PRKDC, PTCH1, PTEN, PTK2B, PTPN11, PTPN12, PTPN22, PTPRD, PXDN, PYHIN1, RAD1, RAD17, RAD21, RAD51C, RAD9A, RAF1, RARA, RB1, RBBP8, REL, RET, RICTOR, RNF43, ROS1, RPA1, RPA2, RPA3, RPTOR, RTEL1, RUNX1, RUNX1T1, SBDS, SCG2, SCN11A, SDHAF2, SDHB, SDHC, SDHD, SEM1, SETBP1, SETD2, SF3B1, SFPQ, SH2B3, SIGLEC1, SLC1A6, SLX1A, SLX4, SMAD2, SMAD3, SMAD4, SMARCA2, SMARCA4, SMARCB1, SMARCC1, SMARCC2, SMARCD1, SMARCD2, SMARCD3, SMARCE1, SMC1A, SMC3, SMO, SOCS1, SOX10, SOX2, SOX9, SPEN, SPOP, SRC, SRSF2, SS18, ST6GAL2, STAG2, STAT3, STAT4, STK11, STN1, SUFU, SYNE3, TBX3, TCERG1, TCF4, TCF7L2, TENT5C, TERT, TET1, TET2, TEX15, TGFBR2, THSD7B, TNFAIP3, TNFRSF14, TNR, TOP1, TP53, TP53BP1, TPO, TRAF7, TREX1, TSC1, TSC2, TSHR, TTN, U2AF1, UBE2N, UBR3, USH2A, USP25, VHL, WAS, WRN, WT1, WWP1, XPA, XPC, XPO1, XRCC2, XRCC3, ZFHX3, ZIC3, ZNF217, ZNF226, ZNF668, ZNF703

Column: MOL2-11-1413-s003.xlsx-Sheet1-Unnamed_3
Caption: with evidence for increased systemic toxicity for a series of drugs were detected (Table **S3**)  Table S3. Germ line variants  Click here for additional data file
Genes (482): ABL1, ABL2, ABLIM2, ACTL6A, ACTL6B, ACVR1B, ACVR2A, ADGRA2, ADGRD1, AFF2, AKT1, AKT2, AKT3, ALB, ALK, AMER1, ANKRD24, APC, AR, ARAF, ARFRP1, ARID1A, ARID1B, ARID2, ASXL1, ATM, ATR, ATRX, AURKA, AURKB, AXIN1, AXL, B2M, BABAM2, BAP1, BARD1, BAZ2B, BBC3, BCL11A, BCL11B, BCL2, BCL2L1, BCL2L2, BCL6, BCL7A, BCL7B, BCL7C, BCOR, BCORL1, BICRA, BLM, BMPR1A, BPTF, BRAF, BRCA1, BRCA2, BRD8, BRD9, BRINP3, BRIP1, BTK, BUB1B, CACNA1E, CARD11, CASP8, CBFB, CBL, CBX7, CCN6, CCND1, CCND2, CCND3, CCNE1, CD79A, CD79B, CDC27, CDC73, CDH1, CDH10, CDK12, CDK4, CDK6, CDK8, CDKN1A, CDKN1B, CDKN2A, CDKN2B, CDKN2C, CEBPA, CHEK1, CHEK2, CIC, COL12A1, COL6A3, COL7A1, CREBBP, CRKL, CRLF2, CSF1R, CSMD3, CTCF, CTNNA1, CTNNA2, CTNNB1, CYLD, DAXX, DDR2, DICER1, DIS3, DMC1, DNAH11, DNAH2, DNAH3, DNAH5, DNAH9, DNMT1, DNMT3A, DNMT3B, DOT1L, DPF1, DPF2, DPF3, EDNRB, EGFLAM, EGFR, EME1, EME2, EMSY, EP300, EPHA3, EPHA5, EPHB1, EPHB6, ERBB2, ERBB3, ERBB4, ERCC2, ERCC3, ERCC4, ERCC5, ERG, ERRFI1, ESR1, ETV6, EXT1, EXT2, EZH2, FANCA, FANCC, FANCD2, FANCE, FANCF, FANCG, FANCI, FANCL, FANCM, FAT3, FBXW7, FGF10, FGF14, FGF19, FGF23, FGF3, FGF4, FGF6, FGFR1, FGFR2, FGFR3, FGFR4, FH, FHIT, FKBP9, FLCN, FLT1, FLT3, FLT4, FOXA1, FOXL2, FRG1, FSTL5, FUBP1, FZD3, GABRA6, GATA1, GATA2, GATA3, GEN1, GID4, GNA11, GNA13, GNAQ, GNAS, GPC3, GPC6, GRIN2A, GSK3B, GUCY1A2, GXYLT1, H2AX, H3-3A, H3C2, H4C2, HGF, HNF1A, HNRNPK, HOXB13, HRAS, HSP90AA1, HUS1, IDH1, IDH2, IGF1R, IGSF10, IKBKE, IKZF1, IL7R, INHBA, IRF4, IRS2, ITGA2, JAK1, JAK2, JAK3, JUN, KAT6A, KDM5A, KDM5C, KDM6A, KDR, KEAP1, KIF5A, KIT, KLF4, KLHL6, KMT2A, KMT2B, KMT2C, KMT2E, KRAS, LAMA2, LAMA4, LAMC1, LIG1, LRP1B, MAP2K1, MAP2K2, MAP2K4, MAP3K1, MAP3K13, MAP3K21, MAP7, MCL1, MDC1, MDM2, MDM4, MED12, MEF2B, MEN1, MET, MIER3, MITF, MLH1, MLH3, MPL, MRE11, MSH2, MSH3, MSH6, MT-ATP6, MT-ATP8, MT-CO1, MT-CO2, MT-CO3, MT-CYB, MT-ND1, MT-ND2, MT-ND3, MT-ND4, MT-ND4L, MT-ND5, MT-ND6, MTOR, MTUS2, MUS81, MUTYH, MYC, MYCL, MYCN, MYD88, MYH11, MYH2, MYH3, MYH4, MYO15A, MYO1B, MYO3A, MYO5A, MYO5B, NABP1, NABP2, NBN, NCOR1, NF1, NF2, NFE2L2, NFKBIA, NIPA2, NKX2-1, NLRP2, NOTCH1, NOTCH2, NOTCH3, NOTCH4, NPM1, NRAS, NSD1, NTRK1, NTRK2, NTRK3, NUP93, OR10H3, OR1S2, OR2T35, OR5L1, OTOP1, PAK3, PALB2, PALLD, PAX5, PBRM1, PCDH15, PCDH18, PCNA, PDGFRA, PDGFRB, PDK1, PDPK1, PHF10, PHF6, PHOX2B, PIK3CA, PIK3CG, PIK3R1, PIK3R2, PKD1L2, PMAIP1, PMS1, PMS2, POLD1, POLD2, POLD3, POLD4, POLE, PPP1R3A, PPP2R1A, PRDM1, PRKAR1A, PRKDC, PTCH1, PTEN, PTK2B, PTPN11, PTPN12, PTPN22, PTPRD, PXDN, PYHIN1, RAD1, RAD17, RAD21, RAD51C, RAD9A, RAF1, RARA, RB1, RBBP8, REL, RET, RICTOR, RNF43, ROS1, RPA1, RPA2, RPA3, RPTOR, RTEL1, RUNX1, RUNX1T1, SBDS, SCG2, SCN11A, SDHAF2, SDHB, SDHC, SDHD, SETBP1, SETD2, SF3B1, SFPQ, SH2B3, SIGLEC1, SLC1A6, SLX1A, SLX4, SMAD2, SMAD3, SMAD4, SMARCA2, SMARCA4, SMARCB1, SMARCC1, SMARCC2, SMARCD1, SMARCD2, SMARCD3, SMARCE1, SMC1A, SMC3, SMO, SOCS1, SOX10, SOX2, SOX9, SPEN, SPOP, SRC, SRSF2, SS18, ST6GAL2, STAG2, STAT3, STAT4, STK11, STN1, SUFU, SYNE3, TBX3, TCERG1, TCF4, TCF7L2, TENT5C, TERT, TET1, TET2, TEX15, TGFBR2, THSD7B, TNFAIP3, TNFRSF14, TNR, TOP1, TP53, TP53BP1, TPO, TRAF7, TREX1, TSC1, TSC2, TSHR, TTN, U2AF1, UBE2N, UBR3, USH2A, USP25, VHL, WAS, WRN, WT1, WWP1, XPA, XPC, XPO1, XRCC2, XRCC3, ZFHX3, ZIC3, ZNF217, ZNF226, ZNF595, ZNF668, ZNF703

Column: MOL2-11-1413-s003.xlsx-Sheet1-Unnamed_11
Caption: with evidence for increased systemic toxicity for a series of drugs were detected (Table **S3**)  Table S3. Germ line variants  Click here for additional data file
Genes (34): ABCB1, ABCC2, ABCC4, ABCG2, CYP1B1, CYP2C19, CYP2C8, CYP2D6, CYP3A4, CYP3A5, DPYD, ERCC2, ESR1, ESR2, FCGR2A, FCGR3A, FGFR4, GSTP1, ITPA, LRP2, MAN1B1, MTHFR, NQO1, NRP2, SLC19A1, SLC22A2, SLCO1B3, SOD2, SULT1A1, SZRD1, TPMT, TYMS, UGT1A1, UMPS

Column: MOL2-11-1413-s003.xlsx-Sheet1-Unnamed_12
Caption: with evidence for increased systemic toxicity for a series of drugs were detected (Table **S3**)  Table S3. Germ line variants  Click here for additional data file
Genes (34): ABCB1, ABCC2, ABCC4, ABCG2, CYP1B1, CYP2C19, CYP2C8, CYP2D6, CYP3A4, CYP3A5, DPYD, ERCC2, ESR1, ESR2, FCGR2A, FCGR3A, FGFR4, GSTP1, ITPA, LRP2, MAN1B1, MTHFR, NQO1, NRP2, SLC19A1, SLC22A2, SLCO1B3, SULT1A1, SZRD1, TERT, TPMT, TYMS, UGT1A1, UMPS
